Source: Rummagene, which extracts columns of genes from supplementary tables. Genes are given as human symbols even where the study used another organism, and not in the table's order.

Genes (5): ATP1A3, KMT2B, PANK2, THAP1, SGCE
Column: brainsci-15-01268.nxml-Table_1-Diagnosis

Paper: PMC12731184
